Paper: PMC12241625
Source: Rummagene, which extracts columns of genes from supplementary tables. Genes are given as human symbols even where the study used another organism, and not in the table's order.

Column: 41598_2025_9664_MOESM1_ESM.pdf-5-Unnamed_1
Genes (5): ABCG4, LIPE, NPC2, OSBP, SOAT2

Column: 41598_2025_9664_MOESM1_ESM.pdf-5-LPI
Genes (5): CRLS1, JUP, LPGAT1, MBOAT7, PNPLA2

Column: 41598_2025_9664_MOESM2_ESM.pdf-2-Gene_name
Genes (35): ACACA, ACOX1, ACSL1, ACSL3, ACSL4, ACSL5, AGPAT2, AGPAT5, AGPS, CDIPT, CDS1, CDS2, CEPT1, CERS2, CERS4, CERS6, CHPT1, DEGS1, DGAT1, DGKG, DGKZ, ELOVL1, ELOVL7, FADS1, FADS2, FADS3, FASN, GAL3ST1, GLTP, LCLAT1, LDLR, LPCAT1, LPCAT3, LPGAT1, LPIN1

Column: 41598_2025_9664_MOESM2_ESM.pdf-3-LPIN2
Genes (26): MBOAT2, MBOAT7, NR1H3, PGS1, PISD, PLIN2, PNPLA2, PPARA, PPARD, PTDSS2, RXRA, RXRB, SCARB1, SCD, SCD5, SGMS1, SGMS2, SLC27A1, SLC27A2, SLC27A4, SOAT1, SPTLC2, SPTSSA, TAMM41, UGCG, UGT8

Column: 41598_2025_9664_MOESM2_ESM.pdf-5-Unnamed_0
Genes (23): AGPAT2, AGPAT3, AGPAT4, AGPAT5, AGPS, ALOX15, ALOX5, ATG2A, B4GALT6, CD274, CD36, CDIPT, CDS1, CDS2, CEPT1, CERK, CERS1, CERS2, CERS3, CERS4, CERS5, CERS6, CERT1

Column: 41598_2025_9664_MOESM2_ESM.pdf-5-Unnamed_1
Genes (14): AGPS, ATG2A, CD36, CDIPT, CDS1, CDS2, CEPT1, CERS1, CERS2, CERS3, CERS4, CERS5, CERS6, CERT1

Column: 41598_2025_9664_MOESM2_ESM.pdf-6-CHKA
Genes (25): CHKB, CHPT1, CPT1A, CRLS1, DEGS1, DGAT1, DGAT2, DGKG, DGKZ, ELOVL1, ELOVL2, ELOVL3, ELOVL4, ELOVL5, ELOVL6, ELOVL7, FABP1, FABP3, FADS1, FADS2, FADS3, FAR1, FAR2, FASN, FDFT1

Column: 41598_2025_9664_MOESM2_ESM.pdf-6-CHKA_1
Genes (14): CHKB, CHPT1, CPT1A, CRLS1, DEGS1, DGAT1, DGAT2, DGKG, DGKZ, FABP1, FADS1, FADS2, FADS3, FAS

Column: 41598_2025_9664_MOESM2_ESM.pdf-7-GAL3ST1
Genes (22): GLTP, GPAM, GPAT3, GPAT4, GPIHBP1, H6PD, HADHA, HMGCR, HNF4G, LCLAT1, LDLR, LIPA, LIPE, LPCAT1, LPCAT2, LPCAT3, LPCAT4, LPGAT1, LPIN1, LPIN2, LPIN3, LPL

Column: 41598_2025_9664_MOESM2_ESM.pdf-8-LRP1
Genes (24): LRP2, MBOAT1, MBOAT2, MBOAT7, ME1, MGLL, MKI67, NPC1, NPC2, NR0B2, NR1H2, NR1H3, NR1H4, OSBP, PDCD1, PEDS1, PEMT, PEX1, PGS1, PPARA, PPARD, PPARG, RXRA, RXRB

Column: 41598_2025_9664_MOESM2_ESM.pdf-8-LRP1_1
Genes (17): LRP2, MBOAT7, MGLL, NPC1, NPC2, NR0B2, NR1H2, NR1H3, NR1H4, OSBP, PEMT, PEX1, PPARA, PPARD, PPARG, RXRA, RXRB

Column: 41598_2025_9664_MOESM2_ESM.pdf-9-Unnamed_0
Genes (24): PISD, PLA2G4A, PLA2G5, PLIN1, PLIN2, PLIN3, PLIN4, PLIN5, PLPP1, PNPLA2, PNPLA4, PNPLA6, PTDSS1, PTDSS2, SCAP, SCARB1, SCD, SCD5, SGMS1, SGMS2, SLC27A1, SLC27A2, SLC27A4, SLC7A11

Column: 41598_2025_9664_MOESM2_ESM.pdf-9-Unnamed_1
Genes (13): PISD, PLIN1, PLIN2, PLIN3, PLIN4, PLIN5, PLPP1, SCAP, SCD, SCD5, SCRIB, SGMS1, SGMS2

Column: 41598_2025_9664_MOESM2_ESM.pdf-10-SND1
Genes (12): SOAT1, SOAT2, SPTLC1, SPTLC2, SPTLC3, SPTSSA, ST3GAL5, TAMM41, UGCG, UGT8, VLDLR, VPS13A

Column: 41598_2025_9664_MOESM2_ESM.pdf-11-GENE
Genes (34): AADAC, ABCA2, ABCD1, ABCD3, ABCG1, ABCG4, ACACA, ACACB, ACOX1, ACSL1, ACSL3, ACSL4, ACSL5, AGPAT1, AGPAT2, AGPAT3, AGPAT4, AGPAT5, AGPS, ALOX15, ALOX5, ATG2A, B4GALT6, CD274, CD36, CDIPT, CDS1, CDS2, CEPT1, CERK, CERS1, CERS2, CERS3, CERS4

Column: 41598_2025_9664_MOESM2_ESM.pdf-11-GENE_1
Genes (34): CERS5, CERS6, CERT1, CHKA, CHKB, CHPT1, CPT1A, CRLS1, DEGS1, DGAT1, DGAT2, DGKG, DGKZ, ELOVL1, ELOVL2, ELOVL3, ELOVL4, ELOVL5, ELOVL6, ELOVL7, FABP1, FABP3, FADS1, FADS2, FADS3, FAR1, FAR2, FASN, FDFT1, GAL3ST1, GLTP, GPAM, GPAT3, GPAT4

Column: 41598_2025_9664_MOESM2_ESM.pdf-12-GENE
Genes (45): GPIHBP1, H6PD, HADHA, HMGCR, HNF4G, LCLAT1, LDLR, LIPA, LIPE, LPCAT1, LPCAT2, LPCAT3, LPCAT4, LPGAT1, LPIN1, LPIN2, LPIN3, LPL, LRP1, LRP2, MBOAT1, MBOAT2, MBOAT7, ME1, MGLL, MKI67, NPC1, NPC2, NR0B2, NR1H2, NR1H3, NR1H4, OSBP, PDCD1, PEDS1, PEMT, PEX1, PGS1, PISD, PLA2G4A, PPARA, PPARD, PPARG, RXRA, RXRB

Column: 41598_2025_9664_MOESM2_ESM.pdf-12-GENE_1
Genes (35): PLA2G5, PLIN1, PLIN2, PLIN3, PLIN4, PLIN5, PLPP1, PNPLA2, PNPLA4, PNPLA6, PTDSS1, PTDSS2, SCAP, SCARB1, SCD, SCD5, SGMS1, SGMS2, SLC27A1, SLC27A2, SLC27A4, SLC7A11, SND1, SOAT1, SOAT2, SPTLC1, SPTLC2, SPTLC3, SPTSSA, ST3GAL5, TAMM41, UGCG, UGT8, VLDLR, VPS13A
